Source: Rummagene, which extracts columns of genes from supplementary tables. Genes are given as human symbols even where the study used another organism, and not in the table's order.

Genes (7): RPS13, RPS15, RPS16, RPS17, RPS18, RPS19, RPS20
Column: 41467_2018_4551_MOESM3_ESM.xlsx-Figure_3D-Figure_3D_--_Jittter_Naturalness
Caption: Dataset 1

Paper: PMC5974276
